Paper: PMC5520177
Source: Rummagene, which extracts columns of genes from supplementary tables. Genes are given as human symbols even where the study used another organism, and not in the table's order.

Column: cdd201780x7.xlsx-Sheet1-Supplementary_Table_1_Top_55_genes_with_their_respective_fold_changes
Caption: Click here for additional data file
Genes (53): ATP6V0D2, OSBP, CHSY1, OSBPL5, CAPRIN2, IL4, GBA1, STRA6, ALOX5AP, TBXA2R, OCIAD1, NFE2, PTPRJ, ETNPPL, UGT1A9, GCG, PTPN2, ANP32A, KDELR1, CTSE, MAPK9, UGT1A1, SCN5A, ATG4C, LNPEP, DMC1, POLR3K, ATG4B, ATP5PB, GSN, IL13RA2, P2RY2, SIGMAR1, GSTA3, CETP, SKP2, RAG2, SLC1A4, RAD18, ERN2, NDST2, PSME1, GTF2H3, DDX50, DUSP6, CCNE1, IL1RAP, XRCC2, DERA, TF, MX1, ENTPD5, MSH2
